Source: Rummagene, which extracts columns of genes from supplementary tables. Genes are given as human symbols even where the study used another organism, and not in the table's order.

Genes (1430): KLHL35, ATP13A2, PRRG3, FAM111B, MINAR1, DNM1, PSEN2, ADARB1, DMXL2, SRSF5, CPLX3, PLPP2, WDR7, SF3B6, MDH2, ZNF573, MAGED1, COPG1, TMC5, NKRF, CES2, SLC35G1, NISCH, SLF2, SH2D5, GJD3, C8orf33, CNNM1, CNNM4, SFT2D1, CERK, KIF26B, PSME3IP1, HEBP1, TBC1D2B, MKRN1, LHFPL4, DMRTA2, PDE4D, THEM4, WSCD2, WNK2, HMGCR, PITRM1, ANKH, RNF150, KDM5A, CPM, EML6, RMND5A, ADGRL4, ZNF680, RPS7, TBL3, HAT1, RABGAP1L, BCL7A, AP3M2, ELAVL2, LYSET, PTBP3, SCN8A, EFS, MANEAL, SIN3B, DISP2, RAP1B, SYS1, PRKCZ, RNF112, MAP3K9, FAM131B, PRDM4, PTDSS1, SPCS3, CDR2, CCNH, PCDHB3, CYP27A1, MGAM, ATP2A3, PPP2R3A, ME3, ANKRD30BL, ZCCHC17, TMEM214, ST3GAL1, CPQ, FXYD7, LRFN1, NOPCHAP1, PAK1, FRMD5, EXOG, OSBPL10, MYO1E, DPP7, MYBL1, CDH7, CFAP119, RNF138, GNG3, C21orf91, PUS7, TIMCC, PCDHA1, PSIP1, PPME1, DPF2, TMEM8B, SLC2A6, PCYT1A, MORC2, LRRC8D, DHX40, RASSF8, REEP6, CDC25A, GPATCH4, LPO, ANGPT1, SSTR4, GPBP1, ZBED8, BTBD1, ABCC1, FRMD4B, TFB1M, PFDN2, CSTPP1, FAM32A, HMCES, MSANTD3, PVR, TMEM177, CYP27C1, TPBG, ABCA3, RBFOX3, SYT3, LPGAT1, SF3A1, BBS7, CENPP, DNAJC6, SAP30, NCR3LG1, INPP5J, PGP, DNAJC5, ZNF518B, SELENBP1, TRNP1, RIMS2, MGME1, ZNF580, TGFBRAP1, H2BC12, COX10, AKAP6, SALL1, RUSC2, TMEM87A, PLEKHA5, SPIRE2, CADPS2, GRIN1, RAB26, GPM6B, TWSG1, PUSL1, ATP6V0E2, CARM1, RPL30, SIAE, FYCO1, CWH43, EVI2A, SUV39H1, MTCL1, HTATIP2, TMEM201, CSN3, DRD2, PDXP, CNOT2, BYSL, TRIM16, WIPF1, RAI14, GPRIN3, RIMBP2, TOX2, INPP5E, PSMD11, TSPAN8, SPINT2, FRYL, LRRC75B, TMEM38B, CAMK1G, ADAMTSL3, PARL, SWAP70, PIANP, MAST1, CORO2A, WDR13, ASPHD2, TBC1D30, PHLPP2, UBE2O, RIMS1, MTOR, ALKBH6, INTS13, KANK1, FCGR2C, H2BC12L, INSYN1, RUSC1, HSPA6, PLBD2, CFH, SLC31A2, CAMSAP3, INSM2, EIF2S2, CACNG8, HDAC3, CDK14, DNAJA3, MAP3K1, ANLN, VIM, RRP36, NSDHL, VPS11, L3HYPDH, MTSS1, TBC1D25, DOP1A, BORCS8, AMIGO1, JPH3, CUX2, RBM14-RBM4, IRF2BP2, RHOF, EIF2AK1, ACHE, PHF3, ATP2C1, USP46, RAB9B, RAP1A, CELF5, KCNAB2, DUSP6, LRP8, SCG2, FLT1, PSMD2, UNC13A, FBLN7, PUS10, RAB6B, COQ10A, PPM1D, CDIPT, PCF11, STK3, CEP152, FSD1, GARRE1, ABCC4, STX6, MAGED4, RTN2, THY1, RITA1, DGKK, DDHD2, TMEM132B, SDK1, ZBTB11, RIIAD1, TTC5, CDH8, CCNA1, CHMP7, FNDC10, LSG1, ARAP2, CAMKV, CMIP, SUMO3, PELI1, ZDHHC18, CACNB2, DOLK, VGLL3, RPL11, RGS6, GKN2, TTC6, DOCK5, AMPD2, PAIP1, PRRG1, TRPC6, ANKRD34C, HCN3, RNFT2, XKR7, RUNDC3B, FAM234B, PRKAR2A, TAGLN3, MMP24, KIF13B, MARK4, TMEM273, NTN1, LRPAP1, RBM4B, MS4A14, GBE1, SMURF1, AHNAK2, CACNA1B, GTPBP3, TTC39C, GNAI1, P4HTM, BEND4, STMN2, VSIG10L, KIFC2, DIPK2A, RPS6, FAM43B, NUP93, CEBPZ, GIMAP7, CHD3, SLC7A11, RCAN2, UNC79, CFAP96, TCTN1, POU3F3, PAX2, SERINC5, RFC1, SRRM4, ATM, MAP1A, SNCA, CACNA1D, CA2, BPIFA2, CALCRL, SYT7, TRIP4, FUT1, ACACA, KCNJ2, RGS16, IFT54, HK1, MYL12B, ICMT, SYN1, UPF2, RIMS4, VAT1, SMIM12, CBR1, TMEM200C, CNTN6, GRIN2D, SIAH3, CAND2, CHAC1, CASKIN1, FBLN5, PRXL2B, TOMM40, TRIM32, GFRA1, STAG2, PRELID3A, TDRD5, GAK, UNC45A, RPS3A, FLI1, ADGRL1, CNKSR3, SUPT3H, CCNG1, STRIP2, BRSK2, SLC39A8, EVL, DAB1, PNPO, KCNB1, IVNS1ABP, CLCN5, CDH19, FXR2, TPI1, ADCY5, RIOX1, SLC67A2, SNX18, TUB, CHST1, OLIG2, DHRS13, MCU, PRRT3, PLCXD2, ABCF3, RUNDC3A, SLC12A5, PHLPP1, FRMPD4, PCLO, KLHL13, TMEM170A, ELFN2, SCN9A, TBC1D13, ZMYND15, BICDL1, DLK1, PARP1, ELOVL6, SHC4, GRIA1, CNPY2, CLVS2, ENTREP2, SATB2, CABP1, KANSL3, SLC66A2, LRFN5, DCAF5, ELAVL1, SPTBN2, LRRC55, GLA, CCDC121, HCN4, RGS3, SRGN, CHST15, SELENOS, TTLL12, ATL3, PTAR1, SLC23A2, PRR19, NRN1, MICU1, CREB3L1, PDZD4, ARRDC3, CLDN1, CPSF2, LIN7C, KLHL32, CLCN6, ORC6, PIGS, SPRED1, ATRAID, SPAG4, FRRS1, TMEM123, PBX1, OMA1, FOCAD, GDPD5, HIRIP3, IARS1, CLDND1, MSTO1, PPL, SLC24A3, GP1BB, PDXK, KCNS1, AMDHD1, SLX9, RIMS3, NCS1, TTC9B, SLC6A3, ALPK3, CAMK2N2, B4GALNT1, PARP4, MLLT11, TMEM50A, CS, KIF21B, BABAM2, SSR1, TMEM130, GARNL3, HABP4, GPR173, POMT1, CACNA1A, NELL2, BCL9, TBPL1, TMED4, IQSEC3, CSMD2, CACNA1E, PRKAR1B, FBXL16, SLC26A9, EEIG1, VPS53, RNF115, RALGAPA1, OPRK1, ARHGEF6, FAM219B, HACD4, PANX2, SLC16A2, DPYS, BAZ2B, CYP2S1, BASP1, FAM81B, C18orf54, FAM219A, PPARGC1B, CFAP184, TCEA1, MPPED2, EIF2D, NOCT, CNST, FAM117A, ECI2, PCSK1, SGSH, CWC22, SLC8A2, KTN1, ZNF260, KCNQ2, SYT4, DOK6, MIA3, FAM241B, MAP3K19, CDIP1, TBC1D24, PADI1, SRCIN1, RAB9A, DPP6, ANO10, RPL4, CELF4, TARDBP, KAT2B, UBFD1, MADD, ZC3H3, EFEMP1, TMEM268, BLCAP, KIAA0513, AP1M2, MAST2, RNF41, CASP6, GSS, RAPH1, ZNF292, CTPS2, CEP170B, CYFIP2, SNCG, FGF13, CEP78, GPR161, THAP4, FCRLB, UBE2QL1, LAMC2, BMAL2, FBXO9, HSD11B1, RAB3A, PTPRN, TACO1, CPT1C, NFE2, COL12A1, KALRN, SLC25A25, NOL8, ATPAF2, CLSTN2, SLIT1, CPEB3, CRIP3, CACNA1G, LRRC49, RCBTB2, NRXN3, ATG4C, LGALSL, CHKB, PRSS16, SLAIN1, RPL27A, ENTPD6, DNAJC30, RAP1GAP2, DCLRE1C, NAPB, CACNB3, CP, SLITRK3, AP5S1, LPAR1, TAL2, FBXO31, WNT10B, IQSEC1, TUBG2, TPMT, KCNS3, SLC25A16, RNF157, SLC60A2, DRG1, SLC25A28, ARMH3, FAAH2, KLHL29, DEK, F8A1, TANGO2, DIRAS2, SLC66A1, STXBP3, UQCR11, OLFM1, RPS3, MYOT, DLGAP2, DERA, KCNB2, CACNG2, CD2BP2, NUDCD3, GABPA, VEZF1, FCHO2, PI4KA, LAMP2, MAF, TCEAL9, TASP1, PLA2R1, EID2B, GARIN1B, GABBR2, TRPM2, HES6, PGR, SMAD4, EPHA8, BSCL2, ZZEF1, MED11, FZD5, DYNLT1, TIMM22, HAUS6, GSK3B, NFKB1, RAB36, NTSR1, ACAD9, LRRC20, TMEM255A, SMIM15, ARMH4, HRAS, CFC1, AGK, TVP23A, RASSF5, LPCAT4, SOCS6, KDM1A, GKAP1, SLC12A6, PLXNA1, ABCB9, ZCRB1, RPH3A, RELN, FJX1, RNF130, TCEA2, CACNA2D2, CLTCL1, HARS1, TSPOAP1, RB1, AFF3, SLC15A1, XKR4, FOXC1, FRMPD1, PRKCH, INA, H2BC21, GPRIN2, HNRNPH3, KLC2, CATSPERG, RTF1, VPS54, ACTR3C, VAV2, BRCA1, FBXO41, PAK6, CRHR2, PI4K2A, SLC38A7, SNAPC4, CTCF, UBE2J1, BDNF, BNIP2, GOLGA4, ANK1, RNF2, SNX32, SLC35D3, SLC2A13, BAX, POLR3A, ATCAY, ZNF503, RO60, SYT17, MON2, RPS25, TMPRSS4, MAN1A1, SCN3A, CYB561, ARHGAP6, STAG1, MXRA7, PEX12, MYT1, CDK5R2, CEP89, CYB5R1, LRRC3B, GALNT11, CDK20, PARVB, MESP1, HECW1, RFTN2, F7, ZNF582, NEU3, RNMT, MBLAC2, TPRG1L, MED24, CETN3, JAKMIP1, TFR2, NOL6, LBH, SLITRK5, GCOM1, PAM16, CPB1, LMTK3, FAM110C, NPM2, PYCR3, BAZ1A, PTCD3, PAWR, PDCL2, FAM13C, PIP5K1C, SLCO3A1, SERTAD2, TASOR, YDJC, CCDC85A, STX1B, RDH12, METTL1, FBLL1, AXDND1, BABAM1, TENM4, ARX, HECTD4, SPX, ARMCX4, CSMD1, NRIP3, CNTN4, STXBP5L, TRIM46, AFF2, CCDC137, CYP2J2, DRP2, SPACA9, DGKQ, RPL13A, MAGEL2, SCAMP5, DUSP26, SV2A, CRMP1, APBB3, ZZZ3, INSM1, GPR3, KLHDC4, AVPI1, DACH2, WIPF3, ZNF546, ULK1, SUDS3, RNF39, AVL9, WWC3, LRRN3, PNMA3, TTC9, NDUFA7, JMJD4, P4HA1, LALBA, AFDN, CHSY3, SIPA1L2, SLC26A8, ESYT1, PDXDC1, COBL, IMP4, MTFMT, MAP2K6, PMS2, EHD3, PITPNM1, ADH1B, PHIP, NPC1, RAI2, RNASE4, NR3C1, FMN1, FOXRED1, ATP2B2, THADA, ANKRD50, GRAMD1B, SUPV3L1, THOC2, CREG1, ABCA8, AARSD1, MOB1B, PGM2L1, LPAR4, MMP24OS, TRPM7, CNTNAP1, FBXO16, AGBL5, PIM2, KLHL4, SYNGR1, VPS33B, SGSM1, TRPT1, KIAA0586, B4GALT6, TUSC2, DMAC2, CAPS, MORN4, PCNT, SNPH, MATN3, SDHD, HMGN5, KDM3A, TXNRD3, DCX, MAST4, SPATS2, GALNT8, EVI2B, HSD11B1L, C1orf50, NEDD1, TBC1D12, ARFIP2, SHTN1, CSDC2, USP25, C2CD2L, MAML2, CHGA, LINGO2, KANK4, DCC, GPR26, SFMBT2, LIME1, CIAPIN1, MORC3, RPL18A, CAMKMT, SGCE, NF2, NAGPA, CTIF, HDAC6, IST1, USP1, PDE4A, POLA1, FPGT, ETFRF1, HTR1F, ZKSCAN2, SCRN1, LLPH, RALGAPB, SSBP3, ZNF223, BMI1, MTCH1, FSTL4, CCDC51, ZFYVE27, RASGRP3, PCYOX1L, ACOT7, RPS6KL1, AKR1C3, PLEKHA6, CDKL3, ANTXR2, UROS, DHDDS, SV2B, SMARCA5, ENPP4, DTNBP1, CELSR3, STX1A, PACSIN1, CPAMD8, KIAA1958, COA5, CAMK2B, ZMYM3, ZNF397, GPN3, TPBGL, TIMM8A, SYT16, KCNJ6, PDIA6, PELI3, EEF2KMT, LSM11, ALAD, TSHZ2, DGAT2, TMEM243, MRTO4, ANKRD55, RCAN3, FOXA2, H2BC9, CDKN1C, TRAPPC12, PGAM1, ASPRV1, GRK6, SEPTIN3, FBL, FRS3, GNG11, NEMP1, PIWIL2, UNC5A, CARMIL2, PLPPR4, EBF1, ARID4B, SLC35F1, LYNX1, YWHAG, CDK16, SV2C, RABEPK, CXCR2, ARHGAP12, GIMAP2, RGS8, DPYSL4, CBFB, CCSER1, AJAP1, NCAPD2, MTMR10, CDK5RAP1, PTPRN2, LDB2, FOXN2, RNF114, PNMA8B, APBA3, RNF123, DENR, SVOP, FAM135B, PIGR, PIGZ, NEFH, TSPYL2, ST6GALNAC3, KDM7A, DMRTC1, PIN1, METTL22, LYZ, KLHL8, CMTM6, UBASH3B, KCTD10, FHOD3, COQ10B, P2RX5, ABHD15, VRK3, SLC45A1, ASB6, SPHK2, TRAPPC14, DNASE1L3, SLC10A4, MYRIP, NFATC3, AACS, FAM162A, KNSTRN, MOSPD2, RAB15, NCDN, ATP8A2, PDZD11, SEC61A2, GSX2, RMI2, USP20, TP53BP1, OPA1, GPRC5A, PNMA6A, TAL1, TBC1D23, ELOVL7, SLC44A5, VSIG1, RAB29, RBM15B, TOM1L2, CBLN1, CCDC184, ANAPC13, TEAD1, CRY2, LANCL2, FABP7, PCIF1, ANAPC15, CX3CL1, FAM13A, PCID2, AMD1, ARHGEF28, STARD13, SCN2A, XPR1, ICA1, RASL10B, PITPNB, SLC9A6, DMTN, CLCA4, SLC7A4, FAM228A, TH, WIZ, ILRUN, SLC4A3, BOK, ATPAF1, LIAT1, SLC35F6, EPC2, CD2AP, GPR176, CCDC92, MEGF10, APBA1, PPHLN1, ATAT1, PNISR, SLC24A2, TIMM23B, BICDL2, DBNDD2, ARHGAP42, PCDH8, RET, KAZN, USP38, KIF20A, RNASET2, RFK, CDK5RAP2, QSER1, SLC9A5, KLF14, PLCL1, DDX41, PCNX2, NPL, HMOX1, FNDC1, NECAB1, HSD17B11, SLC18A2, ENTPD4, SMPD3, LARGE1, RAPGEFL1, RTL9, RAB11FIP3, SLTM, KHDRBS2, CPLX2, CARD8, STAR, TRIM58, ANAPC7, BMERB1, PPP1R13B, CORO1C, GRM3, BEX3, SPRING1, MPLKIP, SERGEF, ZNF544, BNC2, NECAB3, ADAM23, KCNQ3, ZNF347, TWIST1, AGBL2, SRP19, CWC27, BCAS1, RALYL, CCDC82, HSPA2, OVOL2, ISM1, SLC35B4, L1CAM, HSPA1A, RIMKLA, MOB3B, ATL1, PLCH1, EBF3, NEXMIF, PARP11, ADAR, FOXK2, ADD2, SLC25A44, TBC1D9, TUFT1, PAFAH1B2, GPR162, ABCG4, BSN, SEC11A, SLIT3, LETM1, MYT1L, SCN3B, ANKRD52, PDE10A, PTHLH, MTUS2, MTFR2, CHPF2, VPS33A, REEP2, BCAS4, LIN54, SAMD8, STOML1, PTPRK, TAF4B, UNC13C, GBF1, AGTR1, H2AC6, TARP, OBSL1, SHANK2, TMEM126B, SERP1, RTL8C, BBS10, MITD1, ERBIN, RAB11FIP5, ERMN, OGDHL, TRPV2, GPATCH2, TMEM266, NALF1, ATF1, GPR137B, RETSAT, CDC42, CA13, ACTC1, BCL2L11, PRKAR2B, RPL22, SLC7A8, F5, PIP5K1B, ZNF404, ODR4, EME2, RAP1GAP, BTBD6, MLIP, COMMD7, HCFC1R1, CDKN1B, FAM174B, SLC9A1, RAB40C, HHIP, IGFBPL1, ZNF821, SMC1A, ASPA, GLT1D1, ORAI2, PLCD4, CBLN2, MAP7D2, ST3GAL3, HSPA12A, SLC6A15, PARPBP, TRUB2, MPP2, RPUSD2, CELF3, SAMD14, CYP4V2, DDX52, CAT, TM9SF1, SLC47A1, BEGAIN, SHISAL1, COG1, GBP5, RGS7BP, GLTP, STMN3, USP35, ENPP2, CNOT6L, STXBP1, SYTL2, DDO, KLHL5, CSTF2T, PRPH2, NDUFA9, ASB8, FRY, PDZD7, TTC7B, RAB37, CDC73, ACSL6, TTLL7, MAN2A2, REST, COL21A1, TBC1D1, ARK2C, TGDS, ARL3, PIK3R3, EPS8L1, EDF1, PHYHIP, SLC37A3, ARMC3, SLC25A46, PITPNM3, NIN, TMC6, ANKRD34A, NOS1AP, CRYAB, FBXL2, ATP2B3, CWC25, LMO3, MAP6, DPY19L4, TTBK1, NDP, ZNRD2, ZNF565, ZBTB14, CYP2B6, NUMBL, KPNA6, RAB3C, KCNMA1, RLBP1, EN1, TUBB4B, SPINK5, SAP18, KIAA0319, DLEC1, CHD5, NEK7, LRRTM1, TMEM127, LRRN2, ELAVL4, CAMK2A, OLFM3, RPS16, ROBO2, PLEKHG6, SYNGR3, MILR1, PSMA5, NFE2L2, TERF2, SUSD1, PABPC1, BCL2L13, PAX7, ZNF284, AP1G2, AP2A2, LRRC73, EFR3B, FST, CENPO, CALN1, GPA33, MANEA, SLC8A3, TERF2IP, GRIN3A, ATG3, KLHL2, EPB41L1, RELL2, LCOR, RPS8, ZFP92, CTNNBIP1, PKNOX2, COX6A2
Column: 41467_2019_13144_MOESM4_ESM.xlsx-Sheet1-Supplementary_Data_3_The_genes_correlated_with_Braak_stage_in_the_dataset_GSE49036
Caption: with the clinical traits, we performed a separate meta-analysis to identify DEGs by excluding GSE490**3**  Dataset 3

Genes (2327): CRISPLD1, RGS13, CLDND1, EPHA2, DGKI, FPR3, MS4A4A, VWDE, ZNF471, KCNH8, APLP1, ACY3, LMTK1, INHBA, EEF1AKMT3, GPRC5A, TRMT9B, FAM171A1, CD248, CA2, EDNRA, ASAP2, AIF1L, COPS4, BBS2, SMO, CKB, TMTC4, MT3, LGI3, IGFBP7, GCA, ADGRF5, SLCO4A1, ZNF700, ARHGAP29, IL6R, TAGLN3, DEAF1, ABCB1, ENPP4, GGT5, RSPO2, ABCG1, PTAR1, TSN, FCGR3A, MAGI1, ITM2A, GREM2, JPH4, EPHB1, FSTL5, TMEM47, SCHIP1, MAGEE1, GDPD2, GJB6, TMEM98, TP53INP2, ASPNAT, SERPINE2, NIFK, DUSP6, LIPG, GRIN2B, SLC25A32, PELI2, ERICH3, CHRNA6, WDFY1, UBE2L6, ZBTB38, FAM124B, RIMBP2, WSCD2, ARHGAP28, HTRA1, CDK14, GOLGA7, TUBA1A, KIAA0232, ARRDC4, FGFR3, STK33, CACHD1, ALDH2, NHERF2, REEP1, CDH12, DENND2C, CCL2, SMIM3, VWC2L, DGKG, CUTC, MAST2, KCNMB4, COL4A2, SLC35F1, RHPN2, CLIC5, IQCJ-SCHIP1, PARM1, ZDHHC9, TMEM178A, FARP1, HPGDS, PTPRN, CST3, ATAD5, PODXL, SYNPO2, MAG, PARVB, CRYAB, SYPL2, GPR176, PARVG, SLC1A3, PTCH1, SLC2A13, GNB5, OPRK1, CLDN5, AFMID, NCOA4, ANK1, EDN3, TREM2, GCNT7, ERMP1, SGTB, TFAP2C, BTNL9, CERCAM, GPR12, PRRG4, GPSM2, APBB1IP, HHIP, PHACTR3, SLC4A4, GLUD2, RBM43, PSME3IP1, APOLD1, HCK, ACTA2, KCNA3, POMT1, RNF182, SLFN5, THBS2, NCKAP1L, MOB3B, CDC45, MYC, LSR, CMKLR1, GJC1, HAVCR2, CMTM6, GPAM, ADAM20, CDKL2, KLHL8, TPPP, MYBPC1, CNTLN, ATP10B, ZIC1, LRP2BP, SNX9, LPCAT2, CELF4, TCF12, KBTBD2, PTGDR2, ITIH2, FCGR2A, ARPC2, TSC22D3, HCLS1, FRYL, PCP4L1, IGF1R, ZSCAN12, COL9A1, MOG, CHORDC1, QDPR, ADGRV1, GGT1, B3GAT2, CDH8, PLCD1, ETV1, CAP2, SLCO1A2, TIE1, AKNA, SYTL3, PIP4K2A, RAB3C, CCK, MILR1, PANX1, ELF1, CDH18, LIMCH1, SRRM3, NHERF1, KLHL4, SLC18A1, IL1B, ERO1A, TIMP1, COL4A1, CYP4F11, PLCB2, ANXA3, KCNN3, AFAP1L1, FMN1, IL13RA2, DDAH1, RRAS, EGFLAM, NQO1, EDNRB, TMC7, SLC16A3, ETFDH, CD302, LRRC4C, LRRC17, NTRK2, SHROOM3, HLA-DMA, IL6, CYBB, YBX3, DNM1, TGIF1, GPR143, JPH3, ENC1, SLA, C3orf70, PLA2G5, UBE2QL1, IFT27, PAK5, CYP19A1, TNIK, PTPN5, NEGR1, IRF1, IL15RA, PPP1R8, STOX1, TNFAIP1, ZNF146, ATG4C, LY6E, CX3CL1, AZGP1, SVIL, SCG2, SRI, GRIK2, HSD17B6, CRACD, NADK2, OGN, CETP, PYGL, ZNF385D, LRATD1, ST8SIA4, TAC1, SOS1, CDR2L, NIPAL3, RERGL, CYFIP1, BMPR1B, SLC35F3, ADM, NFKBID, CH25H, SLC38A11, TSPAN13, PLPP2, XK, NTSR2, CHST12, NAP1L2, FAT1, LCOR, STMN2, DDX39A, CCN1, CLDN11, ATP10A, PAMR1, C1QB, AFF2, LIMS1, KLKB1, FREM1, UCHL1, AVPR1A, KCNC2, ZNF782, ACSL6, RUNX2, GPR158, STON2, SPOCK3, DIRAS2, FCGR1A, NLRP3, ROBO2, SPDL1, COL1A2, SNTA1, CDCA7, KCNH5, ECM2, QNG1, SYT1, HGF, HLA-DPA1, TMEM165, PHLDB1, MPPED1, EMCN, BEST3, TMEM64, TMEM63A, NCDN, JDP2, PLD1, RFFL, ARHGEF26, OXCT1, PLXNA4, SLC17A5, BEND4, S1PR3, ZNF408, ENHO, MLIP, GAR1, PROM1, SIGLEC9, MLC1, CLCA4, NIPAL4, TACC1, VIM, NSF, C5AR1, PRDM8, NFASC, SLC25A20, WIPF1, SERTAD1, WNT7B, GPRASP1, RABL3, ZNF670, CAP1, KCNMB1, GUCY2C, APH1A, NHLH2, COL11A1, RBCK1, SLC17A7, CDH6, SV2C, CASQ2, PXK, IKZF1, PDP1, LMO3, NEK10, SLC2A3, TSNAX, SERPINB9, RASAL1, AGTPBP1, RBPMS, LCP2, PPM1E, ZHX3, SIRT2, ACP6, VWF, RPA2, THSD7B, ERBIN, BICDL1, EIF4E, SV2B, TPPP3, DPH5, SH2D3C, PILRA, CD33, NET1, PRODH, HYAL2, FGD4, AMPH, WNK1, CCNA1, ZFP36, BIN2, EFEMP1, EXOSC9, NPTX2, CD226, SP8, CNDP1, TMEM125, MECOM, LY86, EPB41L2, PTCHD4, TNS2, NPTX1, GPX3, ANKRD65, ZBTB1, PCSK2, TCOF1, VIP, EGFL6, SERTM1, ZUP1, NTNG1, SGK1, PTPRF, SLC4A3, PCDHGA7, HHATL, ADGRD1, SCARA3, OAS2, ENTPD3, CYB5R2, SLC6A13, HPR, EGR3, PCDHGA2, NCF2, SH3TC1, KIAA0319, SLC15A4, MTF2, SLC4A2, ALB, ADORA3, SLC12A6, AKAP5, MLLT11, BCL2A1, MMP3, SIRAL1, TNR, PLP1, CAPN3, RNF144A, SNAP91, DCN, CLOCK, TNFSF15, PGM1, SPHK1, CWF19L1, COMMD2, RGS5, GATA2, MMP16, CPLX2, MGP, DCHS2, LANCL3, NXN, CLEC1B, MMRN2, SPHKAP, CAPG, ZFX, PRUNE2, FAM222A, CA10, SLC15A2, MASP1, NEUROD6, PRX, CFH, MATN3, GALR1, MYO1D, ELMOD1, C1QA, SLC9A7, EBF1, NDRG2, BEX1, TUBG1, RYR3, NXPE3, FAM124A, LANCL1, ECM1, FAM221A, WNT11, XAF1, WFS1, ZNF682, SFMBT2, CA14, KIF13A, RPE65, GPR62, SGMS2, KIZ, GABRB2, S100A10, KLHL18, ITGA11, OTOGL, GSKIP, TCEAL6, CRIPTO, PGF, CHGB, STX11, VSTM2A, NPR3, CHRM3, KLHL32, SLC35A5, GPER1, SLC1A6, OPALIN, CDH20, SOX2, CDH5, NOTCH4, TSEN15, ARFGEF3, PCOLCE, SLC16A9, C1QTNF1, BATF3, MACF1, FPR1, TNFSF18, CHI3L1, PTGS1, SLC3A1, ABCC4, SLC16A13, FRMD6, DRP2, CMTR2, FRMPD3, ABCA2, S100A6, MEGF11, LUZP2, MAP2, ASIC2, NCAN, GPR149, DHRS9, PLVAP, SORCS2, THRB, ITIH5, FEZ1, BCL6B, PXN, ANXA2, TMPRSS3, RICTOR, IL16, DEPDC4, PCDH8, CAMK2G, CADM1, PDGFRA, BHMT2, GABRB3, ZNF724, EPAS1, CA4, FRMD3, LHPP, KIF18A, SLC24A2, TPCN1, MRAS, CEMIP2, PLIN2, TMEM35A, TNFRSF13C, MED12L, FCGBP, EYA4, ELAPOR1, DNAJB2, PCLO, TENM1, TNFSF8, PNMA2, FMO2, RANBP3L, SMIM17, RELN, CDH4, WIF1, IGF2BP2, HSD17B13, ABCA9, HUNK, OTULINL, PTP4A2, OTUD6B, OPRM1, SCN11A, COXFA4L2, ELOVL2, ASNS, RNF122, SOCS3, AKAP13, ATPSCKMT, MMRN1, ROBO4, YWHAQ, ASAP3, MCM7, KDM3A, BRINP2, SECISBP2L, THBS1, RAPGEF5, ECE1, HSD17B4, POU2F2, STK32A, MYO1F, AP1S2, C1GALT1, PTK2, AMOT, RAPGEF3, CADPS, ST18, LMCD1, MEX3C, SOX7, KLF4, RBPMS2, IRF8, PEX5L, PPARA, ITGAX, FAM167A, SCLY, LRRCC1, RMND1, SMIM10, ATP1B2, VAV3, NAP1L3, BSG, CKMT1A, SNX22, CALCR, PLEKHH2, CNTN4, SGO1, IRAG2, TCP11L2, NAA15, GOT1, RAB34, ID4, COBLL1, SLC9A1, ZIC3, CEMIP, ACO2, DIP2B, CPOX, CD38, INMT, PTPRC, CARMIL1, SLAIN1, PROCR, MFSD2A, PLAA, VMP1, BTBD3, PRMT8, RUNDC3B, CD9, NXPH2, CAPN2, PLIN5, ZNF607, TFPI2, CHDH, PHYHD1, PLLP, SLC7A7, ATP6V1B2, TRIB1, HSPH1, CCP110, PTHLH, NUP210L, GAD2, KLK6, PCDH15, SEC14L2, HTR2A, NUCKS1, DTX1, ZMAT4, SV2A, TMEM130, GPLD1, ZBED11, TLN2, ZSCAN9, LINGO2, IGSF3, GABRE, CDK5R1, PSMB9, PLOD1, RNASE6, ABCB4, SCIMP, CILK1, MX1, TES, FRZB, GAD1, CD69, PEX11A, KCNB1, LACC1, SHC2, VCAM1, CMTM5, FAM78B, CFL2, ACSL5, GNA13, FAXC, DAB1, TAC3, AGT, RBM47, MDH1, TBX18, TNKS, JAM3, SERPINI1, C7, RASL12, MAMDC2, ELAVL2, KNL1, CCN2, TSHZ3, PKP4, ENPP6, ZNF804B, PLTP, PLPP3, GNL2, ZNHIT6, PECAM1, FAM184A, SCD, GABRG3, JADE3, CYP4V2, KRT222, LAMA1, TOX, ITGAM, GABBR2, FLT4, NECAP2, ERMN, FGF2, HOOK1, GABPB1, KLRC2, CEP97, LRRC63, ACER2, RCSD1, STMN4, SAMTOR, PENK, PIERCE2, MRAP2, SCG5, SNU13, CHD1L, NMI, PRCD, KMO, TRPS1, GRIK1, CCL3L3, ABCA8, A4GALT, IL1R1, PTPRB, ALDH1A3, ME1, GPD1, ASPH, CD86, NACAD, C3orf62, CD163, LST1, MVP, TBX3, DLX2, NES, FLNA, SLC2A10, NSG2, RNASE1, PIK3C2A, ATCAY, KCNJ2, UACA, NWD1, CD22, ADAP2, PARD3B, ANKIB1, GABRA2, NAP1L5, DNAJC22, MYO16, BKGD, EPHX1, ANKDD1A, LAT2, LRRC8D, ZNF366, AKR1A1, KLC1, SLC25A16, TUBB2B, RIN2, KCNQ5, GALNT5, FOLR2, ICAM1, LDHD, TSPYL5, DISP2, GRHPR, ELOVL7, MKNK1, CD83, SLC1A2, SLC2A4, SULT1B1, PLEK, ANKRD44, STXBP5L, NSG1, VSNL1, SLC6A11, SLC19A3, HCCS, CLU, LEF1, ARX, DLG1, F5, FOSL2, SLC2A5, SLC8A3, IKBIP, APOE, SAMSN1, PPP1R14A, SLC44A3, ASRGL1, MSR1, KIF2A, KCNJ6, DENND1C, IL10RA, ATPAF1, MPPED2, SLC2A1, PTPRN2, OLIG2, LAMP5, DHCR24, TEAD2, TJP2, SGSM1, CD300E, RBP7, TACR1, BACE1, PIPOX, SYK, EDEM1, OLFML1, ALDOC, TSPYL4, EPSTI1, RORB, HAPLN1, RSU1, LAMA4, GBP2, AMER3, IFI6, YWHAG, GFRA1, MARVELD2, TAGLN2, ARHGDIB, NPL, SFRP4, CCDC141, SCN2A, ALPL, RFX4, RBM20, VCL, TRIM59, NCAM2, MXRA5, HSPA12B, SLC25A48, ERBB4, EDIL3, NEK7, FOXC1, LARP6, MATN2, PCSK6, PCDHA9, TADA1, ABCG2, LFNG, TMEM131L, LYPD6B, GABRA1, THBS3, CD180, OLFM2, GFAP, EFHC2, BMP8B, BCAS1, ANLN, FIS1, SLCO1C1, ITGB2, ABHD17B, BLM, FAM89A, PTPN6, SLF2, HIF1A, ITGA2, FBXO25, NACC2, RAB3B, NOS3, ALDH1L1, OLR1, DBNDD2, LRATD2, CALHM5, SNX6, METAP1, POFUT3, ENG, PITPNC1, ADH1B, NRXN3, RIN3, RIMKLA, HTR2C, SLC7A11, CPNE3, LHX2, LCP1, FAM81A, NUP153, LZTS2, KCNA4, ZBTB26, FAM229B, LGR5, MNDA, SRRM4, PLEKHG3, AGAP1, CD14, RGS8, RYR2, CCR1, MYH11, PCDHB13, PLEKHA5, GPT2, INHBB, POGLUT3, FBXO47, TLR2, DSP, SLC26A8, TGFA, ACVR1C, PLCL1, ERVMER34-1, LYN, IL33, SCAI, ATP8B4, LHFPL3, ENOPH1, SMOC1, EVI2B, ARHGEF15, CLSTN2, MTSS2, TMEM235, DECR1, SGK2, MYCT1, TYMS, FOXQ1, LYVE1, RASGEF1B, CSF3R, SLC10A4, FRMPD4, IP6K3, TSKU, HYCC1, GSTM5, MFAP4, FMN2, CACNA2D3, PTPRR, ERBB2, HMCN1, ECSCR, TNPO1, PLEKHH1, CHRDL1, SLC44A1, PREX2, PLA1A, JPH1, SPAAR, MAEL, PABIR2, ERBB3, ZFYVE16, CX3CR1, DRC11, POLQ, HSPA2, SLC7A14, RAI2, HHIPL1, SH3BP2, SOWAHC, TGFBR1, MYO1B, FOXP1, CTSL, PIK3AP1, SLC38A5, TMEM100, H2AC6, PIK3R5, EVA1C, DCXR, NDNF, HLA-DRB1, PURG, ETS2, NBPF19, PCDHGB1, ST8SIA6, LAMC1, BMP4, SLC39A12, NDRG1, GJA4, CFI, B3GNT7, TBX15, BOK, CCL3, OCLN, CALB2, SLC52A3, GPR37L1, SLC16A4, PCDHGA3, GNA14, PLXNB1, ACSS1, MROH9, VBP1, ZNF143, KLHL2, ELOVL1, PHLDB2, SMAD3, ANXA1, TTLL4, CCM2L, CACNA1B, FAM227A, SEMA6A, PEAR1, PDPN, PXDC1, FAM107B, RTN1, ZNF585B, GABRG2, IPO13, LGI2, CYTL1, GALNT17, SGPP2, CBR1, GRIN3A, SLITRK4, CAV2, VAMP5, RTTN, CREG2, CPE, STEAP1B, TBXAS1, TTC9, USP53, GLI3, GJB2, HLA-DRA, SLITRK2, FBP1, MRC1, CBLN4, ACSBG1, VSIG4, ANKRD22, CSF1R, KCNIP1, TWIST1, SOX8, TAGAP, FGL2, CABLES1, SEC14L5, CD53, GNAL, PDLIM3, RASGRF1, DPYSL2, LGALS1, IGSF6, DACH2, TUSC3, SIK2, EIF3E, RAB3IP, CXCL1, SORCS3, TMEM106A, SHC4, FABP3, RAB27B, NAPB, SLC30A10, ADHFE1, ANKS1A, BSN, SH2D4A, AP3B2, RB1, AGA, SLC39A11, OLFM3, OMD, PTPDC1, HLA-DQA1, ENOX2, CNTNAP3, ADAMTS18, PLCB1, PLCG2, IL1A, PCNX2, C10orf90, ESAM, RMND5A, ZCCHC24, ABHD6, BLNK, SKAP2, KL, TPM1, SLC45A3, ADGRA3, S1PR5, SDC2, FOLH1, IL10, ZNF624, ERCC6L2, HIGD1B, HEPACAM, SPARC, SFRP1, CGRRF1, CCDC184, PDE1C, CYSLTR2, CLCN3, CTSB, TCF7L1, TALDO1, CLMN, FCER1G, LRIG1, RTKN, RHOH, TCN2, SYT16, EYA2, AHI1, PLXDC1, FGGY, CNTFR, FREM2, GAB3, MPEG1, TMCC2, ZNF510, BCKDHB, SCIN, MBD2, CXCL2, DLX6, MYLK2, SYCP3, F3, SCN8A, RND3, GBE1, SLC4A8, ENPP2, PNPLA7, PLAAT3, IKZF5, TRIP10, RBMS3, EIF3L, TM4SF18, UNG, EPB41L4B, ACACB, USP24, PLXDC2, MVB12B, FOSB, CXCL16, SWT1, PRXL2A, ATP13A3, ARHGEF4, EMP1, CSMD2, ZNF462, NEURL1B, HSPA4L, B3GNT5, HBB, LAMP2, FEZF2, UNC80, ADSS2, NELL1, CHST9, CTXND1, ACP7, MARCKSL1, IRAG1, SYNJ2, FANCL, PTAFR, AMD1, TTLL7, EXO5, RAB15, LRP2, SLC7A5, VCAN, FA2H, CREB5, RBMS2, STRN, ZNF235, RBFOX1, HPSE2, PAIP2B, DYNC1LI2, EGR2, GPRASP2, SH3TC2, FJX1, CD274, GALNT18, SLC7A1, MYOT, EXOC6B, CD24, CRYM, COL4A4, VAMP8, DNAH7, ENPP1, FBXL2, GOPC, SERINC5, FBLN5, WDR91, SH3PXD2A, GALNT13, SMOC2, SNRPN, MYRF, ANKRD30B, LYZ, ZNF552, OLFML2A, RHBDF2, ARAP2, TMED8, PTPN3, HEG1, CYTH4, STK38L, SOCS6, CD300LB, EMP2, MGAT4C, RIMS3, SLC32A1, ATP13A5, XIRP1, SLC13A5, HLA-DPB1, KLF9, FMOD, COL25A1, NINJ2, DR1, NOS1AP, GJB1, PSD2, COL3A1, VGLL3, ARHGAP25, ALDH4A1, VXN, NKX3-1, PAX6, HSPA12A, SH3GL2, RBM34, AGMO, LGMN, TEX15, LAMB4, CTNNA2, CNTN2, MAPK4, CNKSR2, TRIM2, PPP2R3A, FYB1, SERPINA1, STK39, IFITM3, HAS2, RASD2, HSPA4, GRAMD2B, ACTN4, ZIC4, RAMP2, QTGAL, EHHADH, DLL4, NUDT16, NMUR2, SHTN1, GPR183, TMSB10, ARHGAP9, MAFB, SMOX, ETS1, KAT2B, CYP2R1, SRGN, FGF20, ZNF620, GNB4, RAB33A, F8, CACNG3, ETNPPL, ZZZ3, PPP1R9A, CDCP1, SACK1D, RARRES1, UTP14A, SCN3B, PCDHGC3, SKIC8, VWC2, DLX1, SH3GL3, DAPP1, GABRG1, OAF, CD300C, GLRA3, PEPD, DLGAP1, MAGEL2, RPP14, TTYH2, SLC25A18, OPN1SW, IGFL4, MAP7D2, DOCK5, PPM1D, PDK4, KBTBD8, PLCH1, BCHE, ZNF217, WWTR1, SLC9B2, ATP8A2, MAP4K5, CSRNP3, GSK3A, GNG11, HSD11B1, DMAC2L, LNX2, COCH, RHOU, ETF1, FLT1, COL28A1, CCDC50, CD34, ELAPOR2, ASPA, CAVIN2, SUSD4, LRRC2, VEZF1, SEMA4D, CLEC1A, JCAD, ITGA7, ZNF559, MRPL1, HMSD, ITPKB, CD276, AGBL2, PIEZO2, SNAP25, GALNTL6, PWWP2A, VANGL1, TRIP12, KCNT2, TLR1, AGRN, RETREG1, BST2, CLEC4A, PBXIP1, RIPOR2, GRIN2A, IFI27, MT1A, ANKRD45, RGS20, ZNF254, CAMK1G, ATAD2, ABTB3, ARHGAP36, PAPSS2, SLC5A6, SLC25A33, PYGB, FGF1, SERPINH1, FAM13C, PHKA1, PGM2, CORO1A, TPST1, NFATC4, CDKL5, SLC5A11, HMGCR, NOTCH3, PCMTD2, PRELP, WEE1, PACC1, OSM, ALPK3, ITPR3, DOCK2, GRIP1, FOXF1, AIF1, FZD8, AHR, ZNF488, AJUBA, ARL4C, GLUD1, CFAP210, LPAR1, CDH19, SORBS1, GNAI1, CALB1, GRM3, PLEKHG2, SCARB1, LRRC8A, ZNF649, GABBR1, DBX2, RANBP2, BCL11A, TAL1, MOB4, DDX47, ACKR3, NPAS4, NRN1, PDE6B, FUT4, SCGN, LILRB4, CHCHD7, TRIM24, TSPAN12, TNS1, KLHL6, CTPS1, SLC6A12, ZFYVE21, CCL4, COL14A1, CCR5, GDA, ERCC4, CLDN10, SYT13, PCDH11Y, CDK18, TPD52L1, UGT8, CIT, CDC42EP1, PON3, MGST1, CD44, GPR85, DOCK8, HPCAL4, THSD4, TMEM94, AOAH, ACOT11, TULP4, ZCCHC12, COL9A2, LIN9, SYN2, NKAIN3, WWC1, GPR37, KIF13B, SLC7A2, NPFFR1, P2RY12, PDGFB, GPR34, SYAP1, ARRDC5, CYYR1, NEK6, MAPK8, TUT7, NBEA, CRHBP, GABRA5, FPGT-TNNI3K, ALDH7A1, THSD1, HOPX, ANKRD28, TSLIG2, HTR5A, GREB1L, KCNC1, PLCXD3, RDX, ITM2C, CNTN5, ABHD14B, IL1RN, ZBTB8B, SP9, RBFOX2, DCLK1, WNK3, ABLIM3, COLGALT2, LEPR, SLC35F4, RNF43, KSR2, PAPLN, CKMT1B, CCL20, IL32, PRKCE, PBDC1, MAN2A1, CRB1, CCDC126, CXCL3, HPS3, SELE, ARMCX1, CCDC68, MBNL2, SLC13A4, FAM171B, WDFY4, IFITM2, GJA1, RCOR1, HSPB3, GRAMD1C, OXTR, CDK19, FADS2, TP63, ADAM17, SLC39A8, TGM2, SLC1A4, DLG3, ANKRD40, CUBN, ENPEP, SPARCL1, MAP4K4, LRRK2, SEZ6, LPAR5, ITGB4, LRRC19, BRCA1, TTL, MSX1, SYN1, THY1, MLXIPL, NOTCH2, COL4A5, CCL4L1, CLEC12B, ID3, TTPA, TYROBP, ADD2, GAL3ST4, NECTIN2, TENT5C, NELL2, TOM1L2, FAM135B, TLCD1, PABPC1, NOL4, CD84, SLC18B1, MT1G, SEMA4B, PHF21B, ACVRL1, FMNL1, SELENOP, GLI1, PGM2L1, IFI44L, SLC12A2, IPCEF1, LHFPL6, COBL, SLCO2A1, LAMA2, RNF6, PLAU, MRE11, HBS1L, AQP4, FBXO2, GK, C1QC, COLEC12, TLNRD1, GLI2, C21orf91, FUT8, SH2B3, CTSC, TAGLN, IFITM1, KCTD21, NFYA, GPC5, SLC22A15, MYO1C, CD4, CLEC5A, PGR, TBC1D30, CACNG2, EHD2, SPON1, KCTD16, ZNF615, NABP1, BEX2, CNNM1, BCAT1, ST8SIA3, TM4SF1, GIMAP6, ATP13A4, FER1L5, GRIP2, SYTL5, SH2D5, RLBP1, C3orf38, SNED1, RIF1, GPR83, LRRN1, LPGAT1, NPAP1, UBAC2, PPP1R3C, LHFPL2, SHOC2, OSMR, GLDC, FANCB, CD300A, GLTP, FOXN2, ELOVL4, USP15, CARNS1, MOXD1, C3, PDZD2, SYNGR3, TCEAL2, RNF149, MS4A14, CPAMD8, MOBP, DAB2IP, DIO2, CNTNAP2, RNF207, AHCYL1, HAVCR1, INA, ADGRA2, STON1, ADORA2B, SNX1, CCDC3, ACTR2, CORO6, HEPH, TLR7, VRK2, HLA-DMB, NEFL, BMP6, IRF5, TMTC2, ZNF3, GRIN2C, STAT4, GOLIM4, SLC36A1, HEXIM1, ICAM2, SULT1C2, SRGAP2C, RUNX1, HYAL1, PAN3, PTPRE, COL19A1, TMEM144, SEMA3G, GPRIN3, CLVS2, TNS3, MCOLN3, MMD2, A1CF, DTNA, SMAP2, AKR1E2, FPGT, CHCHD4, EPHA5, ALAD, PRR5L, ISG15, ZNF808, NOSTRIN, SIGLEC10, POGK, GPC4, SIAH3, FCAR, CAVIN1, ENTREP1, TF, GAREM2, ATP2B3, CAV1, PARP15, SFXN5, SDS, PRLHR, CDHR3, MAP6D1, DCLK2, MTHFD2, FGF13, LPXN, FRMD5, ZNF519, DPYD, A2ML1, MTURN, ESYT2, RAP2B, MYO10, SLC11A1, PODN, SLC35H1, FBXO7, MDM2, MTM1, TULP3, PPP1R1B, SVOP, MEIS2, ALDH1B1, GDAP1L1, CSRP2, CASP3, CTTNBP2NL, PERP, KIF6, SIRPA, CYP1B1, ANOS1, TUBB4A, PROS1, DGKA, MRO, CD74, ZNF626, ASPN, ACOT7, GPR84, AIFM3, CCNE2, ENO2, NR4A1, SERPINF1, DAGLB, CCDC18, KHDRBS2, BRAP, PRSS23, ADCY4, PABPC4L, SUOX, PDE8A, IFT70A, MYO5C, ZNF799, NPAS3, SHANK3, PIK3CG, ATP5IF1, PDE3B, ST6GAL1, NEXMIF, GCNT1, APOL3, KIT, SYDE1, ZNRF2, LAPTM5, HIPK2, DOCK7, CNP, CYP4X1, ABCD2, TTYH1, SLFN12L, ZNF24, SOX6, GALNT6, GPX8, SYNE2, SORBS2, MYT1L, KDR, CYTIP, ANKRD13A, ACSS3, RNASET2, ERG, SHE, SCN7A, JUNB, NUDT10, P2RY1, NKAIN4, TMEM204, AMER2, COL9A3, RPH3A, MEF2A, CALN1, CPNE4, APLNR, TNFSF10, INTU, MOB1A, BLTP3B, CFTR, PCDH11X, POU2AF3, IQCN, RHBDL2, ARHGAP15, FGF9, PNOC, DMRT2, GPR22, GPX1, KCNK10, YES1, ADGRL4, APOBEC3D, DYNC1I2, RGS7, FCGR2B, G0S2, TMEM258, IGFBP4, PALMD, COL1A1, ADA2, TLK2, CSF3, SOX17, BEX5, PLEKHA7, FBXO11, SULT4A1, SPP1, CACNG8, NETO1, ZNF281, UTRN, CNR1, CTSS, LRRC34, TM6SF1, TJAP1, P2RX4, SELENBP1, LRRC3B, MSI2, IRAK2, CNTRL, ALPK1, GRIA1, NTM, ARHGAP12, HKDC1, TINAGL1, CTNNA3, USF3, PCCA, SALL2, LMO7, SLC4A10, MALT1, RNF38, ST8SIA5, ZNF490, PTGER4, PTPRT, NHSL1, STX10, B4GALT6, SHANK2, CAT, PON2, BGN, NID1, PCDH19, CA12, SCFD2, KNDC1, BTBD16, ELL2, DPYS, SOX9, TIMCC, MS4A7, ZC3H13, CALD1, SNX30, ISYNA1, CDH9, ZNF804A, RGS10, EMX2, SELPLG, CDA, CASP1, TPM2, SLC12A5, NT5DC1, FZD6, CD320, KCNJ3, PPFIBP1, CLEC14A, NPY1R, SDC4, GEN1, LRRC32, UCP2, PYGM, ADCY5, ARMH3, IGSF8, DACT1, REEP3, ACBD7, ACTC1, PHGDH, ADGRE2, TRIL, PRRG1, THEMIS2, GGTA1, IL13RA1, ASAH2B, ACVR1, MYORG, P2RY14, LRRD1, SLC7A10, NMNAT2, ADIPOR2, FOXF2, CXCR4, IL18, IL17D, ECHDC2, TMEM52B, PLAUR, IL33R, RNF13, CFAP20, CAPN13, GAB1, SYNPR, POLA1, KIAA1549L, LDB3, EFNB3, FRMD4B, LRRC70, NUP107, RGS1, CRH, AK4, NYAP2, ENO1, CDH7, PDLIM1, PAPOLA, TMEM71, PPP1R16B, MAP7, MOSPD2, COX4I2, SYT10, LRRC75A, SEMA5A, KLF11, LYST, SST, CHRM2, ADAM28, GBP4, FRRS1L, MTUS2, BCL11B, PRR18, DISC1, ACOX2, STXBP1, GLRA2, HAPLN2, ACTG2, CAPNS2, MORN4, P2RY13, BBOX1, OLIG1, BCAN, INTS13, DUSP10, FGD2, HLA-C, SNX25, SRGAP2B, TIPE3, TLR6, PLIN1, ARRDC2, LGI4, ANKRD30BL, VAT1, TRPM3, EPHA7, LGR4, FGF14, FHL5, CDH1, PPP2R2A, ATP1A2, MAL2, SORCS1, RAB32, COL5A3, WHRN, EYA1, PCNX1, DIAPH2, MAN1A1, HUS1, ZNF98, LUM, CTPS2, TRAM1L1, OTX1, CLEC2D, AGFG2, KLHL10, GLIS3, FGF12, RPS6KA6, TFPI, CXCL5, SOAT1, PREPL, RAB7B, DCUN1D3, RAB40B, C2CD2, MCMBP, XYLT1, SLC14A1, CLEC7A, MYL9, RBM24, LIX1, KCTD12, NRIP3, ALOX5AP, ITGA1, RIDA, LRTOMT, CPVL, SLC16A2, SLC6A20, CERS1, PRSS35, SYT4, REL, GPR4, CAMKV, TMEM272, GLUL, CDYL2, PRDM16, MBP, GLCCI1, B3GNT2, CHPT1, RSPRY1, FN1, ZNF157, FAM107A, NECTIN1, RCBTB2, ANKRD18A, GPRASP3, PAPSS1, CYB5B, TMEM255A, ACSL1, MTHFD1L, MPP1, TUBB4B, NRROS, PIK3C2B, ECE2, RAB39A, IDH2, TAP1, SYNDIG1, PDE4C, SERPING1, BHLHE41, TTBK2, PRSS12, FCGRT, HK2, FRMPD2, NAB2, IGF2, NDST3, MAL, TOX3, TBC1D4, PPARG, ST6GALNAC1, C3AR1, SLC1A1, RGR, SCARB2
Column: 41467_2019_13144_MOESM7_ESM.xlsx-Sheet1-Supplementary_Data_6_The_top_500_marker_genes_for_each_of_the_6_major_brain_cell_types
Caption: precursor cells (OPC), and oligodendrocytes generated from the human brain33,34 (Fig. 1d; Supplementary Data **6**)  Dataset 6

Paper: PMC6868244 (part 2 of 3)
